Paper: PMC8692330 (part 1 of 2)
Gene lists read by software from the paper's tables and supplementary files (Rummagene). Names were converted to human gene symbols, whatever the organism studied; row order is not kept.

Column: 41467_2021_26901_MOESM17_ESM.xlsx-S14-Unnamed_16; 41467_2021_26901_MOESM17_ESM.xlsx-S14-Unnamed_17
Caption: differentiation47. Bivalent genes enriched in histone modifications for V16D/H19 are shown in Supplementary Data **14**  Supplementary Data 14
Genes (1153): AASS, ABLIM2, ABR, ACAN, ACHE, ACVR1C, ADAM11, ADAM19, ADAMTS14, ADAMTS17, ADAMTS2, ADAMTS5, ADAMTS8, ADAMTSL1, ADAMTSL3, ADAMTSL5, ADAP1, ADARB2, ADCY2, ADCY5, ADCYAP1R1, ADGRA2, ADGRB1, ADGRL2, ADGRL3, ADORA1, ADRA1B, ADRA1D, ADRA2A, AFAP1L2, AFF2, AGAP1, AGAP2, AHR, AHRR, AIM2, AK5, AKT3, ALG10, ALK, ALKAL1, ALOX5, ALOXE3, ALX1, AMER3, AMPH, ANK1, ANKRD35, ANO1, ANO3, ANO4, ANO5, ANOS1, APLF, ARC, ARHGAP18, ARHGAP23, ARHGAP40, ARHGEF1, ARHGEF3, ARHGEF4, ARID3B, ARID3C, ARID5A, ARMH4, ARPP21, ASCL1, ASCL2, ASIC2, ASTN1, ASTN2, ASXL3, ATOH8, ATP1A3, ATP1B2, ATP2A3, ATP2B2, ATP6V1B1, ATP6V1C2, ATRNL1, AZIN2, B3GAT1, B3GAT2, B3GNT5, B4GALNT3, BACH2, BAHD1, BAIAP3, BARHL1, BARX2, BATF3, BCAN, BCKDHA, BCL11A, BCL11B, BDNF, BEGAIN, BEND7, BHLHE22, BHLHE41, BMAL1, BMAL2, BMP2, BMP4, BMP6, BMP7, BMPER, BRD1, BRINP1, BRINP2, BRSK2, BSX, C11orf58, C11orf96, C16orf82, C1QL1, C20orf202, C2CD4C, C3orf70, C7orf57, CA8, CABP1, CACHD1, CACNA1A, CACNA1B, CACNA1C, CACNA1E, CACNA1H, CACNA1I, CACNA2D1, CACNA2D2, CACNA2D3, CACNB4, CADPS, CALY, CAMK1D, CAMK2N2, CAMK4, CAMKV, CARMIL2, CATSPERG, CAV1, CAV2, CBFA2T3, CCDC177, CCDC184, CCDC3, CCDC39, CCDC82, CCIN, CCKBR, CCN2, CCSER1, CD1D, CD70, CDH11, CDH12, CDH13, CDH2, CDH22, CDH23, CDH8, CDHR1, CDK5R2, CDKN1C, CELF2, CELF4, CEMIP, CERK, CFAP46, CFAP99, CGGBP1, CHAC1, CHD7, CHGB, CHN1, CHN2, CHODL, CHRDL2, CHRFAM7A, CHRM2, CHRM4, CHRNA4, CHST1, CHST13, CHST2, CHST8, CHST9, CHSY3, CIB2, CIBAR1, CIMIP2C, CISH, CITED4, CLIC5, CLIP2, CLSTN2, CLVS1, CLVS2, CNIH3, CNR1, CNRIP1, CNTFR, CNTN4, CNTNAP2, COL12A1, COL15A1, COL19A1, COL24A1, COL27A1, COL4A1, COL5A1, COLEC12, COMMD3-BMI1, COMP, CORO2B, COX6B2, CPAMD8, CPLX1, CPNE4, CPNE5, CPNE8, CR2, CREB5, CRHBP, CRHR1, CRHR2, CRLF2, CRYBA2, CSMD2, CTNNA2, CTNND2, CTTNBP2, CUX1, CXCL3, CYP26A1, CYP26B1, CYP2E1, CYRIB, CYS1, CYYR1, DAB1, DACT1, DAPK1, DBX1, DBX2, DCAKD, DCHS2, DCLK1, DCLK3, DDAH1, DEGS2, DENND3, DGKG, DGKI, DHH, DISP3, DKK3, DLGAP1, DLGAP2, DLGAP3, DLGAP4, DLK2, DLL4, DLX3, DLX5, DMRTA1, DMRTA2, DNAJC4, DNAJC6, DNER, DNM1, DNM3, DOC2B, DOCK10, DOK5, DOK6, DPF3, DPP6, DPYD, DPYSL2, DPYSL3, DPYSL4, DPYSL5, DRC5, DRD3, DRGX, DTNA, DTX1, DUS3L, DUSP15, DYSF, EBF3, EBF4, EDIL3, EDN3, EFNA2, EFNB3, EFR3B, EGFLAM, EGR3, EGR4, ELAVL2, ELFN1, ELMOD1, ELOVL4, EMC2, EMILIN2, EMILIN3, EML5, EML6, EMX1, EN1, EN2, ENTREP1, EPAS1, EPB41L2, EPB41L3, EPHA10, EPHA4, EPHA7, EPHA8, EPHB1, ERC2, ERG, ERICH1, ERICH3, ESRRB, ESX1, ETV4, ETV5, EVA1A, EVX2, EYA1, EYA2, EYA4, FADS6, FAM120B, FAM131B, FAM163B, FAM167A, FAM181B, FAM20A, FAM20C, FAM78B, FAT3, FBN1, FBN2, FBN3, FBXL16, FBXL2, FEV, FGF14, FGF18, FGF19, FGF5, FGF8, FGF9, FGFR2, FGFR3, FHL1, FHL3, FIBCD1, FIGN, FLI1, FLT3, FLT4, FMN2, FMNL2, FNDC3B, FNDC5, FOXB1, FOXD1, FOXD2, FOXF1, FOXF2, FOXI3, FOXP2, FOXQ1, FRG2, FRMD3, FRMD4B, FRY, FSCN1, FST, FSTL3, FSTL4, FXYD5, FXYD6-FXYD2, FZD10, FZD3, GAB3, GABBR2, GABRA2, GABRA5, GABRA6, GABRB1, GABRD, GAD1, GAD2, GADL1, GALNT12, GALNT13, GALNT16, GALNT17, GALNT8, GAP43, GAREM1, GAS1, GATA3, GATA5, GBX1, GBX2, GDF10, GDF6, GDF7, GDPD5, GFRA1, GFRA2, GGTA1, GJA3, GJB2, GJC1, GLCE, GLDC, GLI1, GLI2, GLIS1, GNAI1, GNAO1, GNAQ, GNG13, GOLGA8B, GPAT3, GPC1, GPC5, GPM6A, GPR101, GPR12, GPR153, GPR161, GPR6, GREM1, GRID1, GRID2, GRID2IP, GRIK1, GRIK2, GRIN2B, GRIN3A, GRIN3B, GRIP1, GRIP2, GRM4, GRM7, GRM8, GSG1L, GSN, GSX1, GUCY1A2, HBQ1, HCN2, HCN4, HCRTR1, HDAC9, HECW1, HECW2, HEG1, HERC5, HES2, HEY2, HHEX, HLA-E, HMCN1, HMG20A, HMGA2, HMSD, HMX2, HMX3, HNF1B, HOXB8, HOXB9, HOXC8, HOXD12, HOXD13, HOXD8, HPSE2, HRH1, HRH3, HRK, HS3ST3A1, HS3ST3B1, HS3ST4, HS3ST5, HS6ST3, HTR1A, HTR1D, HTR4, HTR6, HTR7, HUNK, IFNA2, IGDCC3, IGF1R, IGF2BP1, IGF2BP2, IGFBP6, IGFBPL1, IGSF10, IGSF11, IGSF3, IGSF9B, IL10RA, IL7, ILDR2, INSM1, INSM2, INSYN2A, IQCJ-SCHIP1, IQSEC1, IRF8, ISL1, ISM1, ITGA7, ITGA8, ITGAM, ITGB3, ITPKA, ITPRIPL1, JAM2, JAM3, KALRN, KANK1, KANK4, KAZN, KCNA1, KCNA2, KCNA4, KCNA7, KCNB1, KCNB2, KCNC1, KCNC2, KCNF1, KCNH3, KCNH5, KCNH8, KCNIP1, KCNIP4, KCNJ18, KCNJ4, KCNJ5, KCNJ6, KCNJ8, KCNK10, KCNK13, KCNK18, KCNK2, KCNMB4, KCNN1, KCNQ2, KCNQ3, KCNS2, KCNT1, KCNT2, KCTD8, KHDRBS3, KIAA1549L, KIAA1614, KIF13B, KIF1A, KIF26A, KIF26B, KIRREL1, KIRREL3, KITLG, KLF14, KLHDC8A, KSR1, L1CAM, LAMA1, LARGE1, LARP7, LBH, LBX1, LDLRAD4, LGI3, LGR6, LHFPL3, LHFPL4, LHFPL6, LHX2, LHX4, LIMS2, LINGO1, LKAAEAR1, LMO1, LMO2, LMO3, LMX1A, LMX1B, LPAR1, LPL, LRFN5, LRP12, LRP2, LRP4, LRRC38, LRRC3B, LRRC7, LRRC75A, LTBP4, LYPD1, LYPD6, LYPD6B, LZTS1, MACF1, MAD2L2, MAFA, MAMLD1, MAP3K9, MAP7D3, MAPK4, MARK1, MATN3, MB21D2, MBIP, MCOLN3, MCTP1, MDFIC, MDGA1, MDK, MECOM, MEGF11, MEIS2, MEIS3, MET, METRNL, MGAT3, MGAT5B, MINAR1, MLLT3, MMP16, MMP17, MMP24, MN1, MOB3B, MOXD1, MPPED2, MRAP2, MRC2, MRM1, MROH5, MSI1, MSRB3, MTCL3, MYL3, MYO16, MYO5B, MYT1, N4BP1, NALF1, NATD1, NAV3, NDNF, NDRG4, NECAB2, NEFL, NEGR1, NELL2, NEURL1, NFATC2, NGF, NGFR, NHS, NKAIN1, NKAIN2, NKD1, NKD2, NKX1-2, NKX2-2, NKX3-2, NLGN4X, NLRP6, NOG, NOL4, NOL4L, NOS1, NOTUM, NPAS1, NPAS3, NPPC, NPR1, NPR3, NPTX2, NR3C1, NRCAM, NRG1, NRG2, NRG3, NRXN1, NRXN2, NSG1, NTF3, NTM, NTN1, NTN4, NTNG2, NTRK3, NUAK1, NXN, NXPH2, NXPH3, OAT, OBSL1, OLFM1, OLFM2, OLFML2A, OLFML2B, OLIG2, OLIG3, ONECUT1, OPCML, OR10G7, OR2K2, OR4D1, OSBP2, OSBPL10, OSBPL1A, OSBPL7, OTP, OXR1, OXTR, P2RX2, P2RY1, P3H3, PALD1, PALM2AKAP2, PAM, PAPOLB, PAQR5, PARM1, PAX2, PAX5, PAX6, PAX7, PCDH19, PCDH7, PCDH8, PCDHA1, PCDHAC1, PCDHAC2, PCGF5, PCOLCE2, PCP4L1, PCSK2, PCSK5, PDE10A, PDE1C, PDE2A, PDE3A, PDE4B, PDE5A, PEX5L, PFKFB3, PGBD5, PHACTR1, PHACTR3, PHF21B, PHF24, PHLDA1, PHYHIPL, PIANP, PID1, PIGZ, PIK3CD, PIP4K2A, PIP5K1B, PITX2, PKIA, PLAAT1, PLAG1, PLCG2, PLCH2, PLCL1, PLCXD3, PLD1, PLD5, PLEKHA7, PLEKHG4B, PLOD2, PLPPR1, PLPPR4, PLSCR4, PLXNA2, PLXNA4, PLXNC1, PLXND1, PMP22, PNMA2, POU2F2, POU3F1, POU3F2, POU4F1, POU6F2, PPARG, PPM1E, PPP1R1A, PPP2R2B, PPP2R2C, PRDM1, PRDM5, PRDM6, PRDM8, PRKCA, PRKCB, PRKCG, PRKG1, PRKG2, PRMT8, PROK2, PROKR2, PROM1, PRPSAP1, PRRX1, PRRX2, PRSS16, PRSS56, PSD, PSD2, PTCHD1, PTF1A, PTH2R, PTHLH, PTPN21, PTPN5, PTPRE, PTPRG, PTPRK, PTPRN, PTPRN2, PTPRO, PTPRZ1, PURG, RAB39A, RAB3IL1, RAD21L1, RADIL, RAI2, RAP1GAP2, RASGEF1A, RASGEF1B, RASGRF1, RASSF2, RAX, RBFOX3, RBM20, RBMS1, RBMS3, RELN, RET, RFX4, RFX6, RGMA, RGS20, RGS7, RHBDL3, RIMS2, RIMS4, RIPOR2, RIPPLY2, RND3, RNF220, ROBO2, ROPN1, ROR2, RORA, RPS6KA2, RRAGC, RRP15, RSPH4A, RSPO3, RSPO4, RTN1, RTN2, RTN4RL1, RTN4RL2, RUNDC3B, RUNX1T1, RUNX2, SALL1, SAMD11, SAMD4A, SATB1, SBSPON, SCIN, SCN1B, SCN3B, SCN4B, SCN8A, SCN9A, SCNN1B, SCNN1G, SCRT1, SCUBE1, SCUBE3, SDK1, SDK2, SELENOV, SEMA3B, SEMA5B, SEMA6B, SEMA6D, SEMA7A, SERTAD4, SFMBT2, SFRP1, SGCD, SGCE, SGCZ, SGPP2, SH2B2, SH3GL2, SHANK1, SHH, SHISA2, SHISA3, SHISA6, SHISA8, SHISA9, SHISAL1, SHISAL2B, SIRAL1, SKIDA1, SLC12A5, SLC12A6, SLC13A5, SLC17A7, SLC18A2, SLC1A2, SLC22A4, SLC24A2, SLC24A4, SLC25A13, SLC27A6, SLC2A13, SLC30A3, SLC35D3, SLC35F1, SLC35F3, SLC44A5, SLC45A4, SLC6A1, SLC6A15, SLC6A6, SLC8A3, SLC9A5, SLCO3A1, SLIT1, SLIT2, SLIT3, SMOC1, SMOX, SMPD3, SMTNL2, SMYD2, SNCAIP, SNTB1, SOBP, SOCS1, SORCS1, SORCS2, SORCS3, SOX13, SOX14, SOX17, SOX18, SOX2, SOX5, SOX6, SOX8, SP8, SP9, SPEG, SPNS2, SPOCK1, SPSB4, SPTB, SPTSSB, SPX, SRRM3, SSPN, SSTR2, ST6GAL2, ST6GALNAC5, ST8SIA2, ST8SIA4, ST8SIA6, STAC, STARD9, STK32B, STMN3, STOX1, STOX2, STX11, SULF2, SUSD5, SV2B, SV2C, SVEP1, SYBU, SYDE2, SYN2, SYNDIG1, SYNE1, SYPL2, SYT10, SYT14, SYT3, SYT5, SYT6, SYT9, TAFA5, TASOR, TBX18, TBX20, TBX5, TBXT, TCERG1L, TCF7, TCF7L1, TCHH, TEKT1, TENM3, TENM4, TENT5A, TEX15, THBD, THSD7A, THSD7B, TIAM1, TIMP3, TIPE3, TLE4, TLR2, TM6SF1, TMCC3, TMEFF1, TMEM108, TMEM114, TMEM121B, TMEM132B, TMEM132C, TMEM132E, TMEM151A, TMEM151B, TMEM158, TMEM163, TMEM178A, TMEM178B, TMEM179, TMEM200A, TMEM200C, TMEM229A, TMEM233, TMEM250, TMEM255B, TMEM38B, TMEM59L, TMEM64, TMOD1, TMTC1, TNFRSF11B, TNFRSF13C, TNFRSF18, TNIP3, TP53TG5, TPBG, TPBGL, TPP1, TPTE, TRABD2A, TRHR, TRIB2, TRIM67, TRIM71, TRIM9, TRPA1, TRPC1, TRPC3, TRPC6, TRPM3, TSLP, TSPAN12, TSPAN3, TSPAN5, TSPAN8, TSPAN9, TTLL11, TUBB3, TWIST1, UBE2QL1, UNC13A, UNC5A, UNC5D, USH1G, UTF1, VASH1, VAT1L, VAV3, VEGFC, VGF, VGLL3, VIPR2, VSNL1, VSTM2A, VSTM2B, VSTM2L, VSX2, VWA5B2, WDR17, WIPF1, WIPF3, WNT11, WNT2B, WNT3A, WNT5B, WNT6, WNT7A, WNT9B, WRAP73, WSCD1, WSCD2, WTIP, XKR4, XKR6, XPNPEP1, XYLT1, ZBTB18, ZBTB46, ZBTB7A, ZDHHC22, ZFPM2, ZIC1, ZNF385D, ZNF423, ZNF469, ZNF521, ZNF536, ZNF716, ZNF718, ZNF92, ZSWIM5

Column: 41467_2021_26901_MOESM14_ESM.xlsx-S11-Unnamed_20; 41467_2021_26901_MOESM14_ESM.xlsx-S11-Unnamed_21; 41467_2021_26901_MOESM15_ESM.xlsx-S12-Unnamed_20; 41467_2021_26901_MOESM15_ESM.xlsx-S12-Unnamed_21
Caption: genes (e.g., BRN2/POU3F2, KCNB2, BRINP1, SOGA3, CDH2, and REST) (Fig. 7D, E, Supplementary Data **11**)  Supplementary Data 11
Genes (1450): AADAT, ABCC4, ABHD14A-ACY1, ABHD14B, ABHD2, ABL1, ABTB1, ABTB2, ACAA1, ACACA, ACAD9, ACBD7, ACHE, ACKR2, ACKR3, ACOT2, ACP6, ACSL1, ACSL3, ACTB, ACTG1, ACTL10, ADAMTS3, ADAMTSL1, ADAMTSL5, ADAR, ADARB2, ADCY4, ADCY9, ADGRL2, ADGRL3, ADGRV1, ADM2, ADORA1, ADSL, AEN, AFF1, AFG1L, AFMID, AGAP3, AGBL3, AGL, AGR2, AJUBA, AK3, AKAP17A, AKAP6, AKAP7, AKNA, ALDH1L1, ALDH2, ALDH3A2, ALOX12B, ALOXE3, AMD1, AMT, ANAPC13, ANG, ANK3, ANKHD1-EIF4EBP3, ANKRD11, ANKRD34B, ANO7, ANO8, AOPEP, AP2B1, APBB1IP, APBB2, APEH, APLN, AR, ARAP2, ARAP3, ARHGAP23, ARHGEF26, ARHGEF37, ARHGEF39, ARID2, ARID3B, ARID4B, ARIH2, ARMC1, ARSA, ARSG, ASAP1, ASCL1, ASH2L, ASMTL, ASNS, ASPM, ASTN1, ASTN2, ATAD2, ATF3, ATN1, ATOSA, ATP23, ATP2B2, ATP2B4, ATP6V1B2, AURKB, AVPR1B, AZGP1, B3GAT1, B4GALNT1, B4GALNT3, BAMBI, BARX2, BCAR3, BCL11A, BCL9, BEGAIN, BEND4, BIN3, BIRC3, BIRC5, BMAL2, BMERB1, BMP2, BOP1, BRINP1, BRINP2, BRINP3, BRSK1, BSX, BTBD19, BTG2, BTN3A2, BUB1, BUB1B, BZW2, C11orf97, C12orf76, C14orf93, C16orf86, C19orf84, C1QTNF12, C1orf116, C1orf122, C20orf202, C20orf96, C2CD4C, C3orf18, C3orf38, C4orf46, C5orf34, C5orf63, C7orf25, C8orf44-SGK3, C8orf48, C8orf76, CA11, CA13, CAB39L, CACNA1A, CACNA2D1, CACNG4, CADPS, CADPS2, CALD1, CALM1, CAMK2N1, CAMKMT, CANX, CAPN2, CAPN5, CARS1, CASP10, CASZ1, CBFA2T2, CBR4, CBX4, CBX8, CCAR2, CCDC12, CCDC150, CCDC158, CCDC170, CCDC174, CCDC18, CCDC74B, CCDC77, CCDC80, CCDC85B, CCDC85C, CCDC86, CCL20, CCNA2, CCNB1, CCNB1IP1, CCNB2, CCND1, CCND3, CCNF, CCSER1, CD1D, CD320, CD55, CDC14A, CDC20, CDC25A, CDC25B, CDC37, CDC42BPA, CDC6, CDCA5, CDH12, CDH2, CDH22, CDH26, CDH4, CDH7, CDH8, CDK1, CDK14, CDK18, CDK2AP2, CDK5R2, CDK8, CDKL1, CDKN2C, CDKN2D, CDKN3, CEBPD, CECR2, CELF2, CENPA, CENPE, CENPF, CENPH, CENPM, CENPN, CENPS-CORT, CENPU, CENPW, CEP120, CEP128, CEP135, CERK, CERKL, CERS4, CFAP126, CFAP65, CGGBP1, CHAC1, CHCHD10, CHD2, CHD3, CHD6, CHKA, CHORDC1, CHRAC1, CHRDL1, CHRM3, CHST1, CHST14, CHST2, CHST3, CHSY1, CHSY3, CIT, CITED2, CKAP2, CKAP2L, CLDN12, CLDN7, CLDND2, CLEC2B, CLIP1, CLSTN2, CMBL, CMIP, CNIH4, CNKSR3, CNN2, CNTNAP4, COBL, COG6, COL13A1, COL26A1, COL9A3, COMMD5, COMTD1, COPS5, COPZ1, COPZ2, CORO2B, CPEB3, CPEB4, CPNE4, CREB3L1, CREB3L4, CRELD1, CREM, CRISPLD1, CSGALNACT1, CSMD2, CSNK1G1, CSNK1G2, CSRP1, CSTF1, CTH, CTNND2, CTRL, CYB5D1, CYBRD1, CYC1, CYP2S1, CYTH1, CYYR1, DAB1, DAB2, DAG1, DARS2, DBF4, DCAF16, DCAF6, DCAF7, DCK, DCLRE1C, DDB2, DDIAS, DDIT4, DDX19B, DDX3Y, DDX47, DEGS1, DEPDC1B, DERL1, DERL3, DGAT1, DHCR24, DHCR7, DHRS3, DHX36, DIAPH2, DIO2, DIP2C, DIRAS2, DIXDC1, DLG4, DLGAP3, DLGAP4, DLGAP5, DLX1, DMBX1, DMD, DMRTA1, DMXL2, DNA2, DNAAF2, DNAAF5, DNAAF6, DNAH2, DNAH3, DNAJB4, DNAJC1, DNAJC22, DNAJC4, DNASE2, DOC2B, DOLPP1, DPY19L4, DPYD, DRAM1, DRC5, DSCC1, DST, DTNA, DUSP26, DUSP8, DVL1, E2F2, E2F8, EBF4, EBLN1, ECHDC1, ECT2, EDA, EDEM1, EDIL3, EEF1D, EFCAB12, EFNA5, EFNB2, EGF, EIF2AK1, EIF2S2, EIF4EBP1, ELAVL2, ELF1, ELFN2, ELOVL5, ELOVL7, ELP6, EMC9, EME1, EML5, ENHO, ENO3, ENTREP2, EOMES, EPDR1, EPHA2, EPHA3, EPHA6, EPHA7, EPHB1, EPHX4, EPOR, EPPK1, ERBB2, ERC2, ERCC6L, ERI2, ERICH1, ESPL1, ESR2, ESRRB, ESRRG, ETV1, ETV2, ETV4, ETV5, EXO1, EXOSC2, EXOSC4, EXOSC7, F12, F2RL1, F5, FADS1, FAM107A, FAM110B, FAM110C, FAM131B, FAM13A, FAM174B, FAM20A, FAM20C, FAM216A, FANCG, FANCI, FAR2, FASN, FBLIM1, FBLN1, FBXL17, FBXL5, FBXO28, FBXO5, FCGR3A, FCHO2, FDPS, FEM1A, FEN1, FERMT1, FGF11, FGF20, FGF5, FHL2, FIGN, FIRRM, FJX1, FKBP14, FLNA, FLOT2, FLVCR1, FNDC4, FNTA, FOSL2, FOXA1, FOXB1, FOXM1, FOXP1, FOXQ1, FRAS1, FRMD4A, FRMD4B, FRMD6, FSBP, FST, FSTL1, FTCD, FUOM, FXYD5, FYCO1, FYRD1, G2E3, GABBR2, GABRA2, GADD45A, GADD45B, GALNT13, GALNT2, GANC, GBA1, GCAT, GDAP1, GFI1, GFRA1, GFRA2, GFUS, GFY, GGH, GHDC, GHR, GINS1, GJB2, GLI4, GLS2, GLUD1, GLYATL2, GMNN, GMPPB, GNAI1, GNAI2, GNAL, GNB4, GNGT2, GNPDA1, GNPNAT1, GOLGA7, GPD1L, GPR12, GPR137, GPR153, GPR19, GPR37, GPR6, GPR75-ASB3, GPRIN2, GPT, GPX8, GRB10, GRHL2, GRPEL2, GSK3B, GSTM4, GUCY1A2, GULP1, GYS2, H1-2, H1-4, H1-5, H2AC11, H2AC14, H2AC17, H2AC21, H2AC4, H2AC7, H2AC8, H2AJ, H2AX, H2AZ2, H2BC26, H3C1, H4C8, HACL1, HADH, HAUS4, HBEGF, HCN4, HCRTR1, HDDC3, HDIP1, HEBP2, HERC3, HERC5, HERC6, HERPUD1, HES1, HES4, HEXA, HGH1, HJURP, HJV, HLA-DRA, HMGB2, HMGCR, HNF1B, HNRNPD, HOMER1, HOMER2, HOXB7, HOXB9, HOXC6, HOXD8, HPS6, HRH1, HRH2, HS3ST1, HSP90B1, HSPA1B, HSPA5, HSPB6, HSPE1-MOB4, HTT, ID2, ID4, IFRD2, IGF2BP3, IGSF1, IGSF11, IL12A, IL32, IMPA1, INCENP, ING3, INPP4B, INSIG1, INTS12, INTS7, INTS8, IP6K2, IQANK1, IQCF6, IQGAP2, IQGAP3, IRF1, IRF2BPL, IRF9, IRX2, ISG15, ITGAD, ITGAE, ITPRID2, ITPRIP, JADE2, JAG1, JAGN1, JMJD1C, JMY, KAZALD1, KCNB2, KCNC1, KCNH5, KCNK1, KCNK2, KCNMA1, KCNN1, KCNN2, KCNQ1, KCNQ5, KCNU1, KCTD2, KDM4A, KDM6A, KDM6B, KEAP1, KIAA0040, KIAA1217, KIAA1549L, KIF11, KIF14, KIF15, KIF18B, KIF20A, KIF22, KIF2C, KIFC1, KLF13, KLF14, KLF9, KLHDC9, KLK15, KLK2, KLK4, KMO, KMT5A, KNL1, KNSTRN, KPNA2, KREMEN2, KY, L3HYPDH, LAMB2, LAMC1, LARGE2, LARS2, LBHD1, LCN12, LDLR, LENG9, LHFPL6, LIAS, LIMCH1, LIMD1, LIMK2, LIN9, LNPEP, LNX2, LRATD2, LRCOL1, LRG1, LRIG1, LRRC28, LRRC37A, LRRCC1, LRTOMT, LSM3, LYPLA1, LYZL2, MAFG, MAFK, MAGEF1, MAK, MAL2, MAN1A2, MANF, MAOA, MAP2K6, MAP3K14, MAP4, MAP7D1, MAPK1IP1L, MARK1, MATCAP2, MATN2, MATN4, MB21D2, MBNL1, MBOAT2, MCCC2, MCF2L, MCM10, MCM4, MCMDC2, MCTP2, MDK, MDM4, ME1, MECOM, MED13, MED18, MED6, MELK, METRNL, MFHAS1, MGA, MGAT3, MICU3, MIS18BP1, MKI67, MKNK2, MKRN2, MKRN2OS, MLH1, MLST8, MLXIPL, MME, MND1, MON1A, MPC2, MPHOSPH9, MPZL1, MPZL2, MRM1, MROH1, MRPL34, MRPL51, MRPS18A, MRPS18B, MRPS25, MSRA, MT2A, MTBP, MTCL2, MTCL3, MTDH, MTERF3, MTFP1, MTFR1, MTFR2, MTMR3, MXD1, MYBL1, MYBL2, MYC, MYCBP2, MYL2, MYL6B, MYO1B, MYZAP, MZB1, NAALAD2, NAALADL2, NACC2, NALCN, NALF2, NAPRT, NAV1, NCALD, NDC80, NDST3, NDUFAF3, NDUFAF6, NDUFB9, NECTIN4, NEFM, NEK2, NEK3, NEK6, NEMP1, NEURL1, NEURL1B, NFATC2IP, NFATC4, NFIA, NHSL1, NHSL3, NIPAL2, NKAIN2, NKIRAS1, NKTR, NKX2-2, NKX3-1, NLGN1, NLGN4X, NLGN4Y, NMI, NMRK2, NMU, NOS1, NOTCH3, NOX3, NPAS3, NPC1, NPR1, NPTX1, NPY1R, NQO1, NR1I2, NR2C2AP, NR3C2, NR5A2, NRARP, NRG1, NRG3, NRG4, NRL, NRP1, NRXN1, NRXN3, NSG1, NSMAF, NUDCD2, NUDT2, NUF2, NUP58, NUPR1, NVL, OAS3, OIP5, OLFM1, OLIG3, OPCML, OPLAH, OPRK1, OPTN, OR1F1, OR2V2, OR4D9, OR6S1, ORAI3, ORC5, ORC6, OSBPL10, OSR1, OSR2, OTUD7A, OXR1, OXSM, OXSR1, OXTR, P3H3, PABPC1, PABPC1L, PAG1, PAGR1, PALM2AKAP2, PAN3, PARP14, PARPBP, PATZ1, PCDH1, PCDH7, PCDHA3, PCDHB1, PCMTD1, PCNA, PCSK2, PDCD6IP, PDE10A, PDE1C, PDE3B, PDE4A, PDE4C, PDE4D, PDE6C, PDE7A, PDE7B, PDE9A, PDIA4, PDLIM5, PDZK1IP1, PEG10, PER1, PERP, PEX10, PEX2, PFAS, PGP, PGRMC2, PHACTR1, PHF19, PHGDH, PHKG2, PHLDB2, PHTF1, PHYHIPL, PID1, PIF1, PIGV, PIK3C2B, PIK3R1, PIK3R5, PIM1, PIMREG, PIP4P2, PKIA, PKMYT1, PKN3, PLA2G1B, PLA2G4B, PLA2G4D, PLCB1, PLEKHA6, PLK1, PLLP, PLPP6, PLXDC1, PLXNA2, PNKP, PNLIPRP2, PNMA1, PNMA2, PNPLA2, POC1A, POLE2, POLQ, POMP, POPDC3, POU3F2, PPAT, PPFIA2, PPFIBP2, PPM1D, PPM1E, PPP1CC, PPP1R14C, PPP1R15B, PPP2R2A, PPP2R2B, PPP3R1, PRAG1, PRC1, PRDM1, PRDM8, PRDX4, PRDX6, PREX2, PRKACB, PRKCD, PRKCH, PRKD1, PRMT7, PROCR, PROKR2, PRPSAP1, PRSS16, PRSS27, PSAT1, PSCA, PSPH, PSRC1, PTGER4, PTGES3, PTGFR, PTK2, PTMA, PTPA, PTPN18, PTPN21, PTPN23, PTPN4, PTPRK, PTPRM, PTRHD1, PUM3, PYCR3, PYGL, R3HCC1, RAB11FIP1, RAB1B, RAB24, RAB27A, RACGAP1, RAD18, RAD54B, RAD54L, RAF1, RAI2, RALYL, RANBP17, RANBP3L, RARB, RASAL1, RASEF, RASGEF1B, RASSF3, RBFOX1, RBM11, RBM12B, RBM24, RBM27, RBM6, RBSN, RBX1, RCAN1, RCC1, RCCD1, RCN1, RDH10, RDH14, RECQL4, REEP1, REEP3, RELN, RERE, REST, RET, RFC5, RFX6, RGMA, RGMB, RGS17, RGS2, RGS3, RGS7, RHOA, RHOB, RHOBTB1, RHOBTB3, RHOU, RHPN1, RIMS1, RIPPLY2, RNASE11, RND3, RNF145, RNF168, RNF6, RORA, RORC, RPEL1, RPL22L1, RPL30, RPL8, RPRD2, RPS13, RPSA, RPUSD3, RRM1, RRM2, RUFY3, RUVBL1, RXRA, S100A11, S100A13, S100PBP, SACK1A, SACK1D, SACM1L, SACS, SAMD13, SAPCD2, SASS6, SATL1, SAXO5, SBK1, SCAF11, SCAMP5, SCARB1, SCARF2, SCD, SCN9A, SCRN1, SDC4, SDCBP, SDCBP2, SDF2L1, SDK2, SEC31B, SELENOV, SEMA3C, SEMA3D, SEMA4B, SEMA6B, SEMA6D, SERTAD1, SETD1B, SETMAR, SFMBT2, SFN, SFR1, SGCD, SGF29, SGK3, SH3BP5, SH3RF1, SHARPIN, SHC3, SHCBP1, SHF, SHISA3, SHISA9, SHMT2, SHROOM3, SIAH1, SIGMAR1, SIPA1L2, SIX1, SIX4, SKA1, SKA2, SKA3, SKAP2, SLC10A5, SLC11A2, SLC12A7, SLC16A11, SLC16A13, SLC16A14, SLC19A2, SLC1A5, SLC24A2, SLC26A1, SLC26A5, SLC26A9, SLC29A2, SLC2A11, SLC2A4, SLC30A7, SLC33A1, SLC33A2, SLC35A3, SLC35E3, SLC35G1, SLC36A4, SLC37A4, SLC38A1, SLC38A2, SLC39A8, SLC3A2, SLC40A1, SLC43A1, SLC43A2, SLC44A4, SLC45A3, SLC47A1, SLC49A3, SLC4A3, SLC4A4, SLC4A7, SLC5A1, SLC67A1, SLC6A17, SLC6A6, SLC6A9, SLC71A1, SLC7A11, SLC7A5, SLC8A3, SLITRK6, SLMAP, SLU7, SLURP1, SMAD6, SMAD7, SMAGP, SMARCC1, SMARCD3, SMCO4, SMG9, SMIM14, SMIM19, SMIM20, SMIM3, SMOC1, SMPDL3A, SMTNL2, SNAI2, SNCA, SNCAIP, SNCG, SNORC, SNUPN, SNURF, SNX16, SNX5, SORCS1, SORD, SOX17, SOX8, SP1, SP140L, SP5, SP8, SPAG1, SPAG4, SPAG6, SPC24, SPC25, SPDEF, SPEG, SPIDR, SPMIP3, SPRED2, SPRY1, SPSB2, SPTLC3, SRBD1, SRCIN1, SREBF1, SRGAP3, SRP9, SRRM3, SRSF2, SS18L2, ST6GALNAC1, STARD13, STC2, STEAP3, STIL, STK26, STK39, STT3B, STX19, STXBP5L, SULT2B1, SUSD5, SUV39H1, SYDE2, SYNDIG1, SYT7, TACC2, TACC3, TAF5, TAGLN2, TAP2, TBC1D16, TBC1D30, TBC1D31, TBL1X, TBX22, TBX6, TCAIM, TCEA1, TCERG1L, TCP11L2, TEAD1, TEDC1, TEKT1, TENM3, TERT, TET1, TEX264, TFPI, TGFBR2, THUMPD3, TICRR, TLE2, TMCC3, TMEM107, TMEM109, TMEM131L, TMEM132C, TMEM132E, TMEM267, TMEM35B, TMEM59L, TMEM65, TMEM68, TMEM70, TMEM8B, TMEM97, TMPRSS2, TMSB4Y, TMT1A, TNF, TNFRSF11B, TNFRSF19, TNFSF10, TNFSF15, TNIK, TNRC6C, TNS2, TONSL, TOP2A, TOR1AIP1, TOR4A, TOX3, TP53INP2, TPBG, TPD52, TPD52L1, TPRA1, TPTE, TPX2, TRAF5, TRAIP, TRAK2, TRAM1, TRANK1, TRAP1, TRIB3, TRIM11, TRIM27, TRIM36, TRIM41, TRIM55, TRIM7, TRMT61A, TROAP, TRPC1, TRPS1, TSC22D2, TSC22D3, TSEN2, TSHZ3, TTC21A, TTK, TTLL4, TUBA1A, TUBA1C, TUBB, TUSC3, TUT7, TWIST1, UBB, UBC, UBE2C, UBE2T, UBR5, UBXN2B, UCK1, UGT2B11, UGT2B15, UNC5D, UNC80, UNKL, UQCC5, UQCRC1, USP13, USP18, USP34, USP5, USP54, UTRN, VGLL2, VIPR2, VPS28, VPS37A, VPS37D, VPS72, WDR17, WDR6, WDR74, WEE1, WIPI2, WNT11, WNT6, WNT7A, WRAP53, WSCD1, WSCD2, WWP1, XBP1, XIRP1, XKR6, XKR9, XPNPEP1, XPO7, XPOT, XRCC2, XYLT1, YTHDF3, YWHAQ, YWHAZ, ZBTB10, ZBTB16, ZBTB43, ZBTB7B, ZBTB8B, ZC3H12A, ZCCHC3, ZCCHC8, ZDHHC15, ZDHHC2, ZFAND1, ZFAT, ZFP69, ZFYVE16, ZHX1-C8orf76, ZNF16, ZNF215, ZNF219, ZNF250, ZNF251, ZNF273, ZNF274, ZNF300, ZNF331, ZNF34, ZNF501, ZNF502, ZNF517, ZNF519, ZNF552, ZNF572, ZNF578, ZNF608, ZNF620, ZNF628, ZNF689, ZNF695, ZNF696, ZNF703, ZNF704, ZNF706, ZNF730, ZNF774, ZNF839, ZNF844, ZNF92, ZNF93, ZPBP, ZSCAN18, ZWINT
